Paper: PMC4176942
Source: Rummagene, which extracts columns of genes from supplementary tables. Genes are given as human symbols even where the study used another organism, and not in the table's order.

Column: v1.xml-Appendix_Table_I-Gene; v1.xml-Table_III-Gene
Genes (5): AGTR1 LRP1 IL10 ACE MTHFR
